Paper: PMC11145179
Gene lists read by software from the paper's tables and supplementary files (Rummagene). Names were converted to human gene symbols, whatever the organism studied; row order is not kept.

Column: cd-23-1380_supplementary_tables_1-5_suppst1.xlsx-SuppTable_S1-Supplementary_Table_S1_Imaging_mass_cytometry_antibody_panel_information
Genes (22): CD274 PTPRC CD27 GZMB CXCR6 B3GAT1 FOXP3 HAVCR2 TNFRSF18 CD4 ITGAE PECAM1 CTLA4 LAG3 ENTPD1 B2M CXCR4 CXCL12 HNF1A ICOS CCR7 GATA3

Column: cd-23-1380_supplementary_tables_1-5_suppst1.xlsx-SuppTable_S1-Unnamed_7
Genes (21): PTPRC CD68 MRC1 NCAM1 VSIR CD274 KIR2DL3 ITGAE CD163 GZMB NT5E MPO CD38 CD4 CEACAM8 HAVCR2 CD14 CA9 IDO1 LAG3 PECAM1

Column: cd-23-1380_supplementary_figures_1-22_suppsf1.pdf-843-Unnamed_0
Genes (9): CCL11 CKLF CCL3 CCL3L1 CXCL5 CCL20 IL23A CXCL8 JAML

Column: cd-23-1380_supplementary_figures_1-22_suppsf1.pdf-851-CXCL12
Genes (19): CD4 NCAM1 B3GAT1 CD14 MRC1 CA9 HAVCR2 NT5E ICOS CD27 MPO VSIR B2M CD68 PECAM1 CXCR4 CD38 PTPRC CCR7
